Gene lists read by software from the paper's tables and supplementary files (Rummagene). Names were converted to human gene symbols, whatever the organism studied; row order is not kept.

Genes (92): TM7SF2, KCNS2, RASSF4, PRKAR2B, FCRL4, MT1H, INSIG1, ACP3, TAF7L, AMER1, TOMM5, MYD88, GNG11, DIO2, EFR3A, SFRP4, TMEM217, ITGA1, IRF8, NIBAN1, CFAP70, PALMD, CHRM5, RIC3, SPATS2L, FNBP1L, FAM186B, MANEA, SCO2, AUTS2, TICAM2, TNF, RNF217, IFFO2, ACTRT3, SERPINB1, LY75-CD302, RWDD3, NEFH, CHI3L2, PCDH17, SECTM1, BICDL1, SCIN, MT1G, DNAH12, ARHGEF3, ZDHHC2, WDR45, SLFN12, SLC25A12, MBOAT1, POLN, LRRN2, LYN, ITGA10, MYO1A, CCL7, CCL2, GRIN2B, FCGR1A, SEMA3C, FUT4, VAMP5, BAG1, MVD, PARD3B, RFX3, RMDN3, PDGFRA, SLC37A3, SERPINE3, CPA4, LXN, PXDC1, INPP5J, TNC, STAG3, CEP15, TMTC1, GRM7, SP140L, ABCD2, FST, KARS1, LGALS9B, TMEM97, OR2I1, KIF3C, STOML1, AHCYL2, TMEM176A
Column: ppat.1012555.s014.xlsx-Abolished-Unnamed_2

Genes (287): TCFL5, CCL7, STOML1, UBALD1, TEKTIP1, CERCAM, TSPAN4, RMDN3, NR4A2, ZNF503, JARID2, SIK1, ATP7B, HS6ST1, BCKDHA, EFR3A, SNRPN, PLD6, BDKRB2, BIRC7, SLFN12, ARL4C, ULK1, IFFO2, CTDSP1, MAB21L1, SIGLEC7, PDGFRA, KARS1, CLCN4, ABCD2, LGALSL, MTURN, OXCT2, APOBR, SP140L, CFAP70, WDR45, HSD17B14, ACP3, KDM7A, ABTB1, GRM7, PDE4A, NEFH, IRS2, ALK, CD84, ELFN1, RNF217, CYP2S1, RAB3A, ABHD8, CHRM5, THBD, TMEM97, GRIN2B, DEDD2, P3H3, SMPDL3A, PDZD7, ZNF467, PARD3B, C14orf132, FCGR1A, ZC3H6, AHCYL2, TAF7L, ART4, RIC3, ODAD3, MMEL1, GNA12, SCIN, SH3TC1, INSR, CHI3L2, NSMF, MYD88, REV3L, ZHX3, GNAQ, SCO2, KRT17, SACS, FAM131A, ZFYVE16, FBXL16, HSF2BP, KIF3C, KBTBD11, FBN2, CCDC62, SHF, LYPD3, SFXN3, OPRL1, SLC16A6, PLXND1, JMY, HMGN5, PXDC1, CACNA1E, HIP1, CELSR1, SMOX, PPP1R3G, RWDD3, AMZ1, SLC19A2, PLEKHH3, PDLIM4, HAGHL, PER1, STARD10, ZNF222, ABL2, TCP11L2, TNC, TMEM217, SERPINE1, RIN3, TNFRSF10C, MTHFD1L, PLEKHA8, ARHGEF3, ZNF30, WLS, MANEA, SORD, TMEM191C, ASIC1, VAMP5, CCL2, MT1H, PALMD, NRARP, FNBP1L, PMP22, CPA4, TICAM2, TGFB2, YPEL4, C16orf86, ICAM4, YPEL3, DNAH12, CBS, AMER1, SEMA3C, FCRL4, LMTK1, CAPN5, AUTS2, ZDHHC2, STAG3, BICDL1, SERPINE3, FAM186B, HSPA6, EEIG2, MVD, INPP5J, HMG20B, LY75-CD302, FST, HCST, SMIM35, BAG1, MBOAT1, RFX3, EXD3, DIO2, ZNF749, SH3RF3, TM7SF2, ANKRD42, REM2, ZNF331, UCN, PCDH17, SLC37A3, INPP5A, RHO, ATP6V1B1, ZNF563, SLC25A12, CEP15, ABCG2, SFRP4, ARHGEF17, SERPINB1, PRXL2B, PRKAR2B, H4C5, RARA, PLEKHA5, NIBAN1, PKP2, TMEM63C, SPATS2L, TMEM176A, TOMM5, FUT4, FOSL2, ZNF555, GPAM, LXN, TMEM71, GNG11, TMEM238, NLRP1, NT5DC4, SLC25A29, LGALS9B, AREG, NPDC1, LYN, GPR176, EIF4EBP1, TOB1, ADRA2B, FHIT, ANG, HR, KLHL24, DCPH1, RASGRP4, ITGA10, MEF2D, RASSF4, CCDC106, TNF, RMND5A, SECTM1, PDGFC, PHF20L1, ACADSB, JPH4, RTN4RL2, SV2B, GPR146, NUDT8, SLC2A3, CCDC85A, OR2I1, MT1G, WWC3, IRF2BPL, PDZD8, VSIR, SOBP, INSIG1, TMPRSS6, TYSND1, RNASE4, ENOSF1, LRRN2, MBNL2, CASTOR1, POLN, TMTC1, ATP1B1, ITGA1, ATP13A3, REPS2, GRIN3B, ESR1, SIX5, HES6, IRF8, RGL3, MYO1A, CHLSN, KCNS2, ACTRT3, GIPC3, KREMEN2, METRNL, MYRF, PCK2, ITGA7, SERINC2, MICAL2, THRA, CBARP, ST6GALNAC2
Column: ppat.1012555.s014.xlsx-Abolished-Unnamed_4

Genes (215): TNFRSF10B, ATF4, RAP1A, IRAK1, MIB1, CASP3, IL12B, OLR1, ABCA1, MAPK1, TRAF6, CASP1, RXRG, MAPK12, PIK3CD, MAP3K7, CYP2C9, POU2F2, CALML3, MAPK8, RXRA, DDIT3, ATF6, CYCS, MAPK11, CALML5, PPP3CC, CXCL3, MMP3, CYP2C8, NFKB1, JAK2, IFNA13, BID, NLRP3, HSPA4, LY96, HSPA5, CASP7, FASLG, NOS3, TBK1, CXCL2, MYD88, STAT3, JUN, BCL2L1, ABCG1, IL12A, IFNA21, CD14, BAD, CAMK2D, CASP6, IFNA17, PPP3CB, APAF1, CYP2A7, EIF2AK3, CALM2, TAB2, CYBB, TNFRSF1A, PIK3R3, CCL3L3, CALM1, AKT3, IKBKE, LYN, KRAS, PPP3R2, IFNA14, NCF2, APOA1, CCL3L1, MAPK9, HSPA1L, VAV2, MIB2, MAP2K7, CAMK2A, PLCB1, SELE, ERO1A, BAX, IFNB1, IFNA16, PPARG, ERN1, MMP1, IFNA10, FOS, CCL5, NCF1, RXRB, AKT1, VAV3, AKT2, MAPK13, PLCB4, PPP3R1, MAPK3, CHUK, MAP3K5, NCF4, SELP, CXCL8, TLR6, TLR2, TAB1, IFNA7, PIK3R1, PDPK1, CDC42, CXCL1, RELA, CAMK2G, IL18, VCAM1, NOX1, CCL2, FAS, NFE2L2, PIK3R2, NFATC3, RAC1, MAP2K4, IFNA2, VLDLR, HSPD1, SRC, MAPK10, HSPA1B, AGER, NRAS, ROCK2, TLR4, TICAM1, ITPR1, IFNA6, EIF2S1, TNF, PLCB3, PPP3CA, TP53, PLCG1, XBP1, APOA4, CYP2J2, HSPA8, HSP90AA1, CASP8, PIK3CA, HSP90AB1, IRF3, CYP2B6, IKBKB, IL1B, ICAM1, APOB, RHOA, IL6, HRAS, CALM3, MAP2K3, SOD2, NFKBIA, LDLR, CD36, POU2F3, TIRAP, PRKCA, GSK3B, PLCB2, HSPA2, NFATC1, POU2F1, MMP9, IRF7, IFNA5, MAP2K6, CYBA, VAV1, HSP90B1, IRAK4, IFNA1, TANK, MAPK14, RAP1B, PYCARD, CCL3, TNFSF10, LBP, TRAF3, CALML6, CD40LG, CD40, IKBKG, PTK2, CALML4, NFATC2, CYP1A1, HSPA1A, IFNA8, TICAM2, BCL2, CASP9, TRAF2, HSPA6, TNFRSF10A, CYP2A6, PIK3CB, CAMK2B, IFNA4, ARHGEF1
Column: ppat.1012555.s015.xlsx-Lipid_biosynthesis_and_metaboli-Lipid_and_atherosclerosis

Genes (258): MMP3, MSMO1, CYP2R1, HSPA8, FDPS, CYP2J2, TNF, SOAT1, MAP2K4, CALM2, RAP1B, HMGCS1, CYP24A1, APOA1, APOA4, CALML5, HSPA1B, CYBB, KRAS, IFNA5, ACAT1, ICMT, POU2F2, IL6, IFNA6, PTK2, EIF2S1, MAPK11, MAP2K6, IDI1, CCL3L1, IL12A, MIB1, NFATC2, CD40, BAD, BAX, IKBKG, CYBA, CASP7, NFKBIA, PIK3R3, HSPA5, RXRB, CEL, HRAS, IDI2, HMGCS2, JAK2, CALML6, MMP9, NFE2L2, TNFRSF10A, TM7SF2, ATF4, CXCL8, SRC, IL18, CD40LG, DDIT3, ABCA1, NFATC1, AGER, ICAM1, MYD88, AKT1, EIF2AK3, SOD2, CDC42, VAV2, PIK3CA, CALML4, IFNA7, HSPA4, NLRP3, CCL5, CXCL1, IKBKE, HSPA1A, SQLE, VLDLR, STAT3, RCE1, AKT2, MAPK9, MAP2K7, GGPS1, CALM3, CASP6, CYP2C9, PDSS1, HSP90AB1, ABCG1, JUN, PPP3R1, RAP1A, TAB2, NSDHL, AKT3, XBP1, CYCS, CASP3, PLCB3, CCL3, TLR6, HSP90B1, IFNA17, SC5D, MAPK3, SELE, CYP1A1, LIPA, TLR2, IKBKB, CCL3L3, MAPK13, FDFT1, PDSS2, PCYOX1, ACAT2, DHDDS, RXRA, TANK, EBP, ERN1, FOS, LSS, PPP3CC, IFNA16, MAPK8, PRKCA, CXCL3, IL12B, OLR1, TLR4, CXCL2, SELP, NCF2, HSPA1L, MAP2K3, IFNB1, MAPK12, FNTB, NFKB1, MVK, IFNA13, TAB1, LBP, PPP3R2, ITPR1, IRAK1, GSK3B, TRAF6, CYP2C8, DHCR7, HSP90AA1, PIK3CB, PIK3R2, CASP9, TRAF2, IL1B, TNFRSF10B, PLCB2, CD36, CHURC1-FNTB, PLCB4, MAPK10, CCL2, CALM1, FASLG, TBK1, TICAM2, PDPK1, CASP8, ROCK2, TNFRSF1A, BCL2L1, PPP3CA, LYN, PIK3R1, RELA, ATF6, CAMK2B, POU2F1, MIB2, IRAK4, MAPK14, IFNA8, NFATC3, CYP2B6, MAP3K5, POU2F3, CYP51A1, NOX1, CHUK, ARHGEF1, PPP3CB, CD14, TIRAP, HSPA6, HSPD1, TRAF3, CYP2A7, MAPK1, MMP1, ERO1A, IFNA10, CAMK2A, RXRG, TP53, BCL2, IFNA14, PPARG, IRF3, HMGCR, PYCARD, MAP3K7, IFNA4, TNFSF10, FAS, NUS1, APOB, PIK3CD, APAF1, HSPA2, CASP1, IFNA1, CAMK2D, VCAM1, IFNA2, SOAT2, RAC1, IFNA21, NRAS, PLCG1, LBR, CYP27B1, PMVK, PLCB1, CAMK2G, MVD, ZMPSTE24, DHCR24, IRF7, RHOA, CYP2A6, BID, LY96, HSD17B7, LDLR, VAV3, CALML3, NCF4, NOS3, TICAM1, FNTA, NCF1, VAV1
Column: ppat.1012555.s015.xlsx-Lipid_biosynthesis_and_metaboli-Total

Genes (37): PLCB4, HBB, TNF, THOP1, SELE, HPR, IL6, FAS, F2RL1, IDO1, APOL1, ICAM1, NPPA, LAMA4, PLCB2, IL18, PRKCB, IL12B, HBA2, APOA1, GNAQ, FASLG, KNG1, MYD88, PRKCG, IFNG, LOC102723407, IDO2, VCAM1, PLCB1, PRKCA, PLCB3, IL12A, IL10, HBA1, TLR9, IL1B
Column: ppat.1012555.s015.xlsx-Parasitic_infection-African_trypanosomiasis

Genes (50): CD40, ICAM1, CSF3, SDC2, IL6, IL1B, CD81, THBS1, CXCL8, THBS3, LRP1, CD36, KLRC4-KLRK1, TLR9, IL10, CR1L, THBS2, COMP, SDC1, IL12A, PECAM1, IFNG, ACKR1, SELP, MYD88, KLRK1, IL18, CCL2, VCAM1, TLR4, GYPA, HGF, HBA1, GYPB, GYPC, HBB, TGFB3, TLR2, THBS4, KLRB1, MET, CR1, TGFB1, HBA2, SELE, TGFB2, ITGB2, CD40LG, TNF, ITGAL
Column: ppat.1012555.s015.xlsx-Parasitic_infection-Malaria

Genes (112): BIRC2, AKT1, NFKBIA, CASP8, HLA-DRB4, IRAK4, GNAI1, JAK2, TLR2, CASP9, HLA-DPB1, GNAI2, LAMC2, CD40, PDPK1, IRAK1, HLA-DPA1, IKBKG, LY96, MAPK11, PPIF, MAPK8, LAMB1, LAMB4, HLA-DOA, LAMC3, MAPK10, BIRC3, NFKBIB, IFNGR1, HLA-DRB5, PIK3R6, GNAO1, HLA-DMA, CIITA, HLA-DQA1, LAMB2, HSPA8, BAD, MAPK12, AKT3, IL10RB, HSPA1L, IL12B, CYCS, RELA, IL10RA, ALOX5, LAMA3, LAMA5, IKBKB, PIK3CG, MAPK13, PIK3R5, TAB2, IFNG, LDLR, LAMA1, MAP3K7, AKT2, HLA-DQA2, SOCS1, MAP2K6, MYD88, HLA-DOB, IL12A, TGFB1, MAPK14, LAMC1, LAMA4, BCL2L1, HLA-DMB, MAP2K3, CASP3, HLA-DRB3, CCR5, BCL2, CD40LG, IRGM, STAT3, MAPK3, HLA-DRB1, LAMB3, BIRC7, TAB1, ITGA6, XIAP, HSPA1B, HSPA6, IFNGR2, ITGB1, TGFB2, HLA-DRA, IL10, TRAF6, STAT1, TYK2, HLA-DQB1, MAPK9, HSPA1A, MAPK1, CHUK, NFKB1, TNF, HSPA2, NOS2, TLR4, TNFRSF1A, LAMA2, GNAI3, JAK1, TGFB3
Column: ppat.1012555.s015.xlsx-Parasitic_infection-Toxoplasmosis

Genes (170): CR1, MAPK1, TGFB3, CIITA, PLCB3, THBS1, CYCS, SELE, LAMC1, LAMC2, IFNGR2, HLA-DPA1, IRAK1, MYD88, ACKR1, HLA-DOA, TLR4, PPIF, HLA-DRB1, ITGAL, NFKBIA, HLA-DRB4, KLRB1, HLA-DQB1, THOP1, BIRC2, TNF, IDO1, IL18, CASP9, CSF3, LAMC3, LAMB3, GYPB, PRKCG, GYPA, LAMB4, IRGM, HSPA1B, RELA, BIRC3, TRAF6, MAPK11, SDC1, HLA-DQA2, MET, THBS3, SELP, VCAM1, ITGB2, MAPK13, TLR9, SDC2, LAMB1, GYPC, NPPA, ALOX5, LAMA1, LAMA2, CD36, XIAP, PIK3CG, NOS2, IL10RB, FAS, AKT3, HSPA2, CD81, IKBKB, GNAI2, LOC102723407, HSPA1A, HLA-DQA1, TNFRSF1A, IL10, HSPA8, CCL2, IL12B, BAD, GNAO1, CXCL8, PDPK1, APOA1, HBA1, NFKB1, GNAQ, TGFB2, COMP, CD40LG, IL1B, HPR, GNAI1, TYK2, LRP1, IKBKG, THBS2, ICAM1, PLCB1, IL6, NFKBIB, CASP3, MAP2K3, CHUK, PIK3R5, SOCS1, MAPK9, IFNGR1, HLA-DMA, PLCB2, PRKCB, PIK3R6, KLRK1, MAP3K7, STAT1, CASP8, MAPK10, HLA-DRB5, LAMA3, ITGB1, HSPA6, KLRC4-KLRK1, MAPK12, TAB1, MAP2K6, HLA-DMB, CD40, HSPA1L, BCL2L1, IFNG, LY96, THBS4, PRKCA, BIRC7, LAMB2, IL12A, HGF, PLCB4, GNAI3, MAPK8, TLR2, ITGA6, HLA-DPB1, PECAM1, HBB, APOL1, TAB2, IDO2, JAK1, IL10RA, CCR5, HBA2, CR1L, TGFB1, IRAK4, AKT1, HLA-DRB3, LDLR, LAMA5, MAPK14, KNG1, F2RL1, LAMA4, AKT2, FASLG, HLA-DOB, BCL2, HLA-DRA, MAPK3, STAT3, JAK2
Column: ppat.1012555.s015.xlsx-Parasitic_infection-Total

Genes (112): MMP3, CXCL5, PIK3R1, FAS, CXCL1, AKT3, CREB3L2, MAP3K14, CCL5, TNFAIP3, LIF, CREB5, IL15, CREB3, IKBKB, RPS6KA5, FOS, MAP2K4, ITCH, RELA, RPS6KA4, PIK3CB, CASP8, CREB1, LTA, AKT1, PGAM5, PIK3CA, CREB3L3, IL18R1, CXCL6, MAP2K3, MAP2K6, BIRC2, TAB1, CREB3L4, PTGS2, PIK3CD, BAG4, ATF4, MAP3K8, MAPK3, MAPK8, TAB3, NFKBIA, CXCL3, CXCL2, ATF6B, ICAM1, MAP3K5, RIPK1, CASP3, IL1B, TNFRSF1B, RIPK3, CFLAR, PIK3R3, VCAM1, NFKB1, CASP10, MAP2K1, NOD2, TAB2, PIK3R2, MAPK11, VEGFC, IRF1, IFNB1, SELE, CHUK, JUN, MLKL, TRAF2, TRAF5, CCL20, EDN1, TRAF1, JAG1, MAP3K7, TNFRSF1A, MAPK13, CSF2, MAPK12, MAP2K7, MMP9, CCL2, AKT2, FADD, IKBKG, JUNB, ATF2, MAPK9, MMP14, MAPK14, CEBPB, CX3CL1, TNF, DAB2IP, CXCL10, TRAF3, SOCS3, BCL3, MAPK10, CASP7, IL6, DNM1L, VEGFD, BIRC3, TRADD, CSF1, MAPK1, CREB3L1
Column: ppat.1012555.s015.xlsx-TNF_signaling_pathway-TNF_signaling_pathway

Genes (57): HSPA2, ITGAM, CASP9, HSF1, IL18, ITGB2, CXCL2, TLR2, CASP8, RAB1B, NLRC4, C3, IL12A, VCP, IL6, PYCARD, IL1B, HSPA6, HBS1L, CXCL3, EEF1A1, CXCL1, CLK4, HSPD1, HSPA1L, CR1, CXCL8, BNIP3, BCL2L13, HSPA1B, MYD88, CASP7, CLK1, NFKB1, EEF1A2, CYCS, CD14, HSPA1A, TNF, SEC22B, SAR1B, SAR1A, NFKB2, HSPA8, APAF1, NAIP, NFKBIA, TLR4, CR1L, IL12B, EEF1G, RELA, TLR5, CASP3, ARF1, CASP1, RAB1A
Column: ppat.1012555.s015.xlsx-Bacterial_infection-Legionellosis

Genes (76): CASP1, MAPK9, IRF8, IRF3, CALML6, C4B, MAPK1, MAPK12, TLR4, IL10, TIRAP, JUN, CALM3, CD14, MYD88, CASP7, NFKB1, C4BPB, MAPK14, IRAK1, RHOA, MAPK10, PYCARD, TICAM2, CXCL5, IRF1, TRAF6, GNAI2, CFL1, IL6, NOS2, C1QB, ITGB2, NLRP3, C2, IL12A, IL1A, MAPK3, LY96, CXCL6, C1QC, C5, C1QA, ITGA5, C4A, GNAI3, C4BPA, GNAI1, CASP3, IRAK4, CALML4, CALML5, ITGAM, MAPK11, C1S, CALM2, CALML3, TICAM1, CALM1, IL1B, IL23A, IL12B, CXCL8, C1R, TNF, MAPK13, FOS, SFTPA2, CFL2, SFTPA1, RELA, ITGB1, C3, NOD1, MAPK8, SERPING1
Column: ppat.1012555.s015.xlsx-Bacterial_infection-Pertussis

Genes (197): CLDN10, F2, CLDN24, NCK1, ARPC3, LPAR2, CASP4, ABCF2, CASP1, FCGR2A, TMBIM6, MYO1F, NLRP3, CLDN25, MYO1D, MAPK3, IKBKG, TRAF2, RIPK1, NLRP4, MYO5C, MYO1B, NFKBIB, OCLN, FYN, CYCS, ARPC1B, MYO5B, CASP9, TLR5, PYCARD, IRAK1, CYTH3, TUBA1C, TUBB3, TUBAL3, MAPK9, WIPF1, GNA12, SRC, MYO1E, JUN, CLDN3, TUBB4A, ARPC5L, LOC102723407, CLDN4, ITGB1, IL6, CYFIP1, MYO6, BRK1, CTTN, CLDN34, WASF2, F2R, MAPK8, TMED10, NHERF1, ARHGEF12, ACTR3C, CLDN23, GAPDH, HCLS1, PTPN6, IKBKB, CYTH1, CLDN9, RPS3, ACTR3, FAS, ARPC1A, CLDN16, TNFRSF1A, IRAK4, MYO1A, PAK1, ARPC4, TJP1, TUBB2A, CLDN22, GNA13, EZR, ROCK2, CHUK, RHOA, TNF, NFKB1, MYO10, CASP7, ARF6, FOS, TIRAP, ARHGEF1, MYH9, WASF1, MYO5A, CASP3, CLDN1, CLDN18, WIPF3, LPAR1, MYH14, TUBA3D, RAC1, SEC24C, LPAR4, CLDN7, WASF3, ARF1, MYO1G, NCKAP1, CLDN17, TUBA3E, ARHGEF2, ACTG1, SEC24B, NUCLEOLIN, NAIP, ARPC2, MAPK11, TUBA1A, CLDN8, TUBB8, CLDN6, TUBB1, CLDN19, CLDN20, TAB1, TUBA8, MAPK10, FASLG, TAB2, PTPN11, PAK2, CLDN14, CLDN5, IL18, MAPK12, WASL, TRADD, CYFIP2, TNFRSF10B, CYTH4, MAP3K7, WIPF2, ACTB, ABI1, NFKBIA, TUBB4B, BAIAP2, NCKAP1L, ROCK1, TUBB, CLDN15, MAPK13, MYO1C, MYD88, IL1R1, SEC24A, SEC24D, TLR4, IL1B, BAK1, CXCL8, CASP8, TUBA4A, CLDN11, TUBB2B, ARHGEF11, NCK2, CYTH2, LPAR5, BAX, ACTR2, FADD, CDC42, MYH10, RELA, TNFRSF10A, MYO1H, TNFSF10, ARPC5, MYH11, TAB3, ABL1, MAPK1, MAPK14, TUBB6, ACTR3B, TUBA1B, CLDN2, TRAF6, RAB1A, TUBA3C, BAIAP2L1, PAK3
Column: ppat.1012555.s015.xlsx-Bacterial_infection-Pathogenic_Escherichia_coli_infection

Genes (273): FOS, TUBA1B, HSPA8, IL6, ARHGEF1, TUBB, F2R, CLDN15, FCGR2A, CDC42, PAK2, MYO1E, MYO10, RELA, CLDN11, NCK1, SEC24A, CLDN3, CR1L, ACTR3C, CALM3, TUBAL3, CLDN17, ARPC1B, CLDN8, CASP9, ACTR3B, ARPC5L, NFKBIA, TNFRSF10A, NLRP4, CFL1, GNA13, C2, MAPK12, TUBA3E, ARPC3, ACTG1, ARPC4, CLDN34, MAP3K7, CYTH4, CYTH3, MYO6, TUBB3, PAK3, PYCARD, ARF1, IL10, CXCL8, TRAF2, TNFRSF10B, EEF1A2, FYN, CYFIP2, CALML3, LOC102723407, TNFRSF1A, TUBB8, ACTB, LPAR5, CXCL5, F2, CLDN14, CXCL2, SFTPA1, TUBB2B, IRAK1, IL1A, PAK1, CXCL1, TAB1, GNAI1, GNAI2, IL1B, CLDN7, CLDN9, C1S, MAPK1, CR1, TUBB6, MYO1B, ARPC5, ROCK2, APAF1, TNF, PTPN6, IL1R1, ACTR2, HBS1L, GNAI3, CASP3, LPAR2, WASF2, CTTN, SEC24B, TUBB2A, CHUK, NAIP, MYO1A, TUBA4A, TMED10, SAR1B, CLDN20, TUBB4B, CASP7, MYO1D, SEC24D, ITGA5, FASLG, NFKB2, CLDN2, TJP1, IL18, ITGAM, C5, CLK4, MYH9, CALML5, ACTR3, CLDN19, VCP, EEF1A1, MYH11, WIPF3, BCL2L13, NCKAP1, CALM1, MYH10, NUCLEOLIN, WIPF2, BAIAP2L1, WASF3, CYTH2, HSF1, BAX, JUN, TUBA1C, ROCK1, HSPA6, IRF8, SRC, BAK1, TUBB1, HSPA1L, NFKB1, MAPK13, NCKAP1L, LPAR4, LPAR1, CALML6, HSPA2, IRF3, CLDN4, CYFIP1, C4BPA, CFL2, ARF6, TUBA1A, BAIAP2, LY96, C4B, CLDN23, WASL, C3, TMBIM6, ARHGEF12, CLDN22, MAPK10, CLDN5, MYH14, C1QC, RPS3, CYCS, CASP1, MAPK8, ABL1, CLDN16, CLDN18, CLDN24, BNIP3, TLR5, CLDN6, RAB1A, SFTPA2, NOS2, MYO1F, ARPC2, NLRP3, MYD88, IKBKG, MYO5A, C1QA, ARHGEF2, ABI1, MAPK9, TUBA8, TUBB4A, C1R, MYO5B, PTPN11, SEC22B, CALM2, IL12B, TRADD, NFKBIB, ARPC1A, CYTH1, ABCF2, CASP8, TAB3, WASF1, NCK2, CLDN25, CLK1, RAC1, IRAK4, MAPK11, CALML4, CD14, C1QB, IL23A, TICAM2, BRK1, CASP4, HSPD1, FADD, GAPDH, TNFSF10, TIRAP, IL12A, RIPK1, TLR4, SAR1A, OCLN, NHERF1, GNA12, IKBKB, CLDN1, EZR, NOD1, HCLS1, NLRC4, WIPF1, TLR2, HSPA1B, CLDN10, MYO1H, MYO1G, SERPING1, MYO5C, RHOA, FAS, EEF1G, C4A, SEC24C, MYO1C, TUBA3C, MAPK3, TUBA3D, IRF1, C4BPB, CXCL6, TAB2, MAPK14, CXCL3, ARHGEF11, HSPA1A, RAB1B, TICAM1, ITGB1, ITGB2, TRAF6
Column: ppat.1012555.s015.xlsx-Bacterial_infection-Total

Genes (99): IL7R, CSF1R, CD38, GP1BB, CSF1, IL3RA, GP9, ITGA2B, CD2, CD59, HLA-DRB1, CD55, IL6R, CD7, TFRC, IL1R2, CSF2RA, ITGA1, HLA-DPB1, FCGR1A, ITGA3, THPO, HLA-DQB1, CR1L, LOC102723407, CD33, FLT3LG, IL3, HLA-DMA, CD1C, GP5, CD8A, GYPA, IL4, CD19, HLA-DRB4, FCER2, CSF3R, CSF2, ITGAM, MS4A1, HLA-DOB, IL11RA, KIT, ITGB3, IL9R, ITGA2, KITLG, IL6, IL7, CD22, CD1D, ITGA5, IL5, TNF, CD37, IL1B, IL2RA, CD5, CD34, HLA-DRA, CR1, CD1E, CD36, CD3G, HLA-DRB5, DNTT, GP1BA, IL4R, CD24, EPO, ITGA6, IL5RA, CSF3, ITGA4, HLA-DRB3, IL1A, HLA-DQA2, CD8B, CD3D, CD44, HLA-DPA1, CD1B, MME, HLA-DQA1, CD9, CD3E, CD4, ANPEP, HLA-DMB, CD8B2, IL1R1, CD1A, HLA-DOA, CD14, IL11, FLT3, EPOR, CR2
Column: ppat.1012555.s015.xlsx-Hematopoietic_cells-Hematopoietic_cell_lineage

Genes (159): IFNA5, POLR2F, CCL4, POLR3E, POLR3GL, MAPK8, CYLD, MAPK12, PIK3CB, CXCL8, IFNA8, ADAR, TLR8, TLR2, MAP2K4, MAP2K2, POLR3G, JUN, SPP1, CXCL9, IFNAR2, IFNA13, IRAK4, IRAK1, POLR2E, ATG12, AIM2, TRAF2, TANK, MAPK11, POLR1C, CD80, CCL3L3, TRAF6, POLR3B, MAP3K1, TBKBP1, TICAM2, AKT3, PIK3R2, TAB1, IFNE, TKFC, TLR7, TAB2, RIGI, IFNK, IFNA1, IKBKB, MAPK9, POLR2L, CD86, NLRX1, IFNW1, TNF, TOLLIP, TRIM25, MAP2K3, AKT2, CXCL10, AZI2, RELA, IL33, IL1B, CASP8, TREX1, TLR9, IFNA2, CCL4L2, CGAS, PIK3R1, CHUK, IFNA16, MAP2K7, SIKE1, RNF125, IFNAR1, LBP, POLR1D, IRF5, RAC1, MAP2K1, PIK3R3, TBK1, IKBKG, TLR5, IFNA17, NFKB1, POLR2K, POLR3K, TLR3, IKBKE, MAPK13, POLR3D, TLR4, NFKBIB, IRF7, IL12A, IFNA4, POLR3H, LY96, IRF3, CASP10, IFIH1, ISG15, STAT1, MAPK14, CXCL11, MAPK3, POLR3A, CCL3, IL18, IFNA21, POLR3C, CTSK, MAP2K6, IL12B, AKT1, MAPK1, CD40, DHX58, RIPK1, IFNA7, POLR2H, CD14, TICAM1, OTUD5, POLR3F, TLR1, ATG5, IFNB1, TIRAP, TLR6, IL6, MAVS, MYD88, PIK3CD, CCL3L1, CASP1, PYCARD, CCL5, MAP3K8, FADD, IFNA6, RIPK3, DDX3X, IFNA10, ZBP1, FOS, IFNA14, TRAF3, MAPK10, TRADD, PIK3CA, MAP3K7, NFKBIA, CCL4L1, STING1, PIN1
Column: ppat.1012555.s015.xlsx-Innate_immune_sensing-Total

Genes (94): ELAVL1, USP25, CCL11, TNFAIP3, TRAF2, HSP90AA1, TRADD, S100A7A, CXCL8, TAB2, TRAF6, IL17RC, CASP8, MAPK4, MUC5B, TAB3, TRAF5, CXCL6, MAPK10, SRSF1, FOSL1, MAP3K7, MAPK14, MAPK3, FOS, CHUK, NFKBIA, MMP1, S100A7, IL17B, CSF2, TNF, RELA, MMP3, IL17RB, TRAF3, MAPK12, IKBKB, TBK1, CSF3, IL4, FOSB, IKBKE, IL1B, IL17RE, MAPK15, IL25, HSP90B1, CCL17, IL5, DEFB4A, CXCL10, TRAF3IP2, PTGS2, MMP9, DEFB4B, MAPK1, MAPK8, CCL7, JUND, S100A9, FADD, TRAF4, IFNG, NFKB1, MAPK13, CCL2, HSP90AB1, JUN, CXCL2, MAPK11, IL17C, MAPK6, MMP13, IL17A, IKBKG, MAPK7, CXCL3, IL17D, CASP3, CEBPB, CXCL1, GSK3B, MAPK9, CXCL5, IL6, IL17RA, IL13, IL17F, ANAPC5, S100A8, MUC5AC, CCL20, LCN2
Column: ppat.1012555.s015.xlsx-IL-17_signaling_pathway-IL-17_signaling_pathway

Genes (201): AKT1, JUN, BCL2, VCL, ITGB6, ACTN1, MAPK9, COL9A2, LAMC3, RELN, KDR, PDGFC, ITGA1, FYN, MYLK, BRAF, COL1A1, ARHGAP35, ITGA6, PDPK1, COL4A1, RAP1B, COL4A6, ITGB7, IGF1, RAC3, AKT3, PARVB, PAK5, COL4A2, CCND2, VEGFA, THBS3, FLT1, HRAS, COL4A3, ITGA8, ITGA7, ELK1, MYL10, MAP2K1, BAD, PDGFA, ACTG1, ITGAV, COL6A3, CDC42, COL6A2, ITGA9, TNR, CCND3, VTN, CTNNB1, TLN2, MYL7, ITGB1, PPP1R12A, ITGA2, VWF, PDGFRA, TNC, RAP1A, BUB1B-PAK6, VAV2, GRB2, MYLK4, ROCK2, CAPN2, SOS2, BIRC2, MAPK3, LAMB4, ITGB4, SHC2, ACTN4, PAK1, SOS1, SHC1, PPP1CB, CAV2, TLN1, LAMC2, SHC4, ITGA10, DIAPH1, MAPK10, ITGA2B, MYL2, PRKCG, MYL11, TNN, COL6A1, FLNC, LAMC1, PIP5K1A, THBS2, PIP5K1B, PIK3R1, LAMA2, BCAR1, XIAP, IBSP, LAMA5, MYLK2, ERBB2, CRK, COL6A5, PPP1CC, LAMA3, CRKL, PIP5K1C, SRC, CHAD, VASP, RAC1, PIK3R2, PPP1CA, PTEN, ITGB3, PIK3CB, ZYX, IGF1R, PIK3R3, PPP1R12B, ILK, COL4A4, VAV1, CCND1, PTK2, MAPK8, ITGA3, THBS1, PPP1R12C, PXN, ITGA5, RAF1, LAMB3, LAMB2, COL1A2, MAPK1, PAK2, COL4A5, ITGB8, ITGA11, PDGFD, EGFR, PAK4, PAK3, CAV3, MYLK3, ITGB5, FLNB, MET, LAMA1, MYL5, GSK3B, FLNA, PARVG, LAMA4, FN1, COL9A1, PGF, EGF, HGF, CAV1, SPP1, COL9A3, AKT2, RAC2, PRKCA, RAPGEF1, COMP, PIK3CA, PIK3CD, ARHGAP5, MYL12B, VEGFD, RASGRF1, PRKCB, RHOA, ITGA4, FLT4, PARVA, SHC3, VEGFC, BIRC3, MYL12A, COL6A6, PDGFB, VAV3, VEGFB, PDGFRB, THBS4, COL2A1, ROCK1, MYL9, ACTB, LAMB1, PAK6, TNXB, DOCK1
Column: ppat.1012555.s015.xlsx-Extracellular_matrix_interactio-Focal_adhesion; ppat.1012555.s016.xlsx-Extracellular_matrix_interactio-Focal_adhesion

Genes (229): RHOA, MYL12B, FGF6, APC, BRAF, ARPC5L, ITGA9, FGFR2, SOS1, PXN, PIK3R3, MRAS, PDGFRB, GIT1, PAK6, LPAR4, AKT3, FGF9, FGF1, DIAPH3, TMSB4Y, FGF23, AKT1, MOS, ITGB3, RAC2, C7, BDKRB1, ITGB8, C8B, PIK3R2, PAK3, ARPC1A, CYFIP1, WASF2, ARHGEF1, ITGA3, ARPC4, PIP4K2A, ABI2, KNG1, ITGAM, ACTR2, FGF4, FGF17, RRAS2, PIP4K2C, MYL9, MAP2K1, PPP1CB, CXCL12, WASF1, VAV2, MYL7, PIK3R1, FGF18, PPP1R12C, NRAS, RRAS, ARPC2, SSH2, ITGA7, SPATA13, INSRR, C5, RDX, PTK2, MYL2, ITGA2, IQGAP3, PFN3, SOS2, BUB1B-PAK6, ITGB6, IQGAP2, FGF3, ACTB, RGCC, FGF5, ARPC1B, ARHGAP35, PIP4K2B, FGF7, MYH10, ACTN1, APC2, F2R, GNG12, CFL2, ITGA2B, MAPK1, SLC9A1, CRK, MYLK, PDGFA, FN1, BRK1, FGF20, ITGB4, PAK2, LPAR2, ACTR3B, LIMK2, SCIN, WASL, PAK1, TMSB4X, ITGB5, PIK3CA, PAK5, MYH14, RAF1, AKT2, PIKFYVE, RAC1, MYH9, FGF22, CHRM2, FGF19, CRKL, FGD3, LIMK1, FGF16, PDGFB, CHRM4, CFL1, PFN4, ITGAE, DIAPH1, EGF, ACTR3, FGFR3, PIP5K1C, NCKAP1L, ARHGEF7, MYH11, ITGB1, FGF10, CDC42, IQGAP1, MYLK3, CHRM5, DIAPH2, C8G, ITGAL, BAIAP2, PAK4, ITGA10, LPAR5, ITGAD, ARHGEF12, ITGA6, MYL10, ARHGEF6, BDKRB2, PPP1CC, PIK3CD, ROCK2, ACTG1, FGFR4, EGFR, RAC3, ITGAV, ITGB2, VCL, EZR, C9, CYFIP2, SSH3, PDGFC, C6, PDGFRA, GSN, ARHGEF4, ITGAX, FGF2, MYL12A, FGFR1, CHRM3, PPP1R12A, KRAS, ITGA5, ENAH, GNA12, PIP5K1B, VAV1, INS, ITGB7, ITGA1, PPP1R12B, ARAF, PIK3CB, MYLK4, SRC, BCAR1, CXCR4, DOCK1, C8A, PPP1CA, MYL5, ARPC5, F2, ITGA4, ITGA11, ROCK1, ACTR3C, MAPK3, PFN1, FGF21, LPAR1, HRAS, NCKAP1, CHRM1, VAV3, PIP5K1A, FGD1, GNA13, MYL11, ARPC3, PFN2, ITGA8, MYLK2, ACTN4, SSH1, MAP2K2, PDGFD, TIAM1, FGF8, MSN
Column: ppat.1012555.s015.xlsx-Extracellular_matrix_interactio-Regulation_of_actin_cytoskeleton

Genes (96): PRKACA, CACNB4, ADCY6, ITGA7, SGCB, ADCY5, ADCY9, ITGB8, ACTG1, MYL2, CACNG4, PRKACG, TPM3, ADCY2, CACNB3, MYH6, ITGAV, ITGB3, SLC8A1, TTN, DAG1, ADRB1, CACNA2D2, ITGA1, DES, ITGA3, LAMA2, ITGA4, SGCA, IGF1, TGFB3, LOC102723407, ATP2A3, CACNG8, TGFB2, CACNG3, MYL3, TGFB1, ITGB4, CACNG6, ITGA6, CACNA1D, SLC8A2, ADCY1, MYH7, CACNA2D1, ITGA5, ACTC1, TPM4, LAMA1, CACNA2D4, ITGB1, LMNA, ADCY4, TNNI3, TPM2, ITGA9, CACNG7, TPM1, PRKACB, ADCY3, AGT, ITGA8, DMD, CACNB2, ITGA10, ITGA11, CACNA2D3, ITGB7, ADCY7, ITGA2B, GNAS, RYR2, TNF, ITGB6, TNNT2, ADCY8, EMD, ATP2A1, MYBPC3, CACNA1F, CACNB1, CACNG1, ITGB5, SGCD, SLC8A3, ACTB, CACNG2, CACNG5, ATP2A2, SGCG, ITGA2, TNNC1, PLN, CACNA1C, CACNA1S
Column: ppat.1012555.s015.xlsx-Extracellular_matrix_interactio-Dilated_cardiomyopathy

Genes (90): TPM2, ITGA2, CACNG3, CACNB3, ATP2A3, LMNA, ITGA7, AGT, EDN1, CACNG5, SLC8A2, TNF, TNNI3, TPM1, PRKAB2, LAMA1, ITGB1, TNNT2, DAG1, SGCA, ITGB5, ITGA2B, CACNA1F, MYBPC3, SGCB, LAMA2, ITGB4, TPM4, PRKAB1, CACNG2, CACNG4, IGF1, CACNB4, ITGB3, MYL3, CACNA2D1, PRKAA1, ITGB7, DMD, MYL2, PRKAG3, DES, TGFB3, TGFB1, RYR2, ATP2A1, TGFB2, CACNA2D4, ITGA5, PRKAG1, ITGA11, TPM3, TTN, MYH7, SLC8A1, EMD, SLC8A3, ACTG1, ACTC1, IL6, TNNC1, PRKAG2, CACNA2D2, ITGA3, ITGA6, CACNB2, SGCG, CACNA1C, ITGAV, ITGA8, CACNA1D, ITGA4, CACNA1S, CACNB1, MYH6, CACNG1, ITGA10, CACNG8, SGCD, ITGA9, ACE, CACNG6, ITGB6, CACNG7, ACTB, CACNA2D3, ITGB8, PRKAA2, ATP2A2, ITGA1
Column: ppat.1012555.s015.xlsx-Extracellular_matrix_interactio-Hypertrophic_cardiomyopathy

Genes (412): C7, MAPK10, IQGAP1, FGF22, FGD3, ABI2, INSRR, FLNB, ADCY8, PDGFRA, SHC1, BRK1, THBS4, ADCY4, VTN, AGT, TMSB4Y, FGF1, CCND1, FGF3, COL6A6, SSH1, MYH6, BUB1B-PAK6, MYL10, DAG1, COL2A1, FGF17, ITGB8, PIK3CB, GNA13, PDGFA, PDGFB, PPP1R12C, GNAS, PRKACB, MYL7, ACTN4, LPAR1, THBS1, VAV3, KDR, SGCG, EMD, ILK, COMP, ITGAD, VEGFC, THBS3, ITGB6, CACNG7, C6, SOS2, IL6, CACNA1C, RHOA, PIK3R1, RAF1, CACNA1F, RASGRF1, COL4A6, CAV2, CACNB4, ARHGEF6, FGF21, PIP4K2C, XIAP, PPP1R12B, KRAS, ENAH, ITGAM, LAMC1, ATP2A3, MET, ACTR3B, MYH11, CACNA2D4, ARHGEF12, EGF, WASF1, ITGA5, F2R, LPAR5, COL9A1, CFL1, ARAF, TPM4, EZR, COL9A3, ROCK2, MAPK9, RRAS2, BDKRB1, RAP1B, ACTR2, ITGA6, GNA12, CHAD, ADCY7, F2, BAIAP2, LMNA, ITGA3, ARPC1A, FGF6, ARPC1B, CACNG3, THBS2, ACTR3, FGF18, SRC, PARVB, ITGA4, BCAR1, ADCY2, ADCY9, TPM2, ARHGEF7, MYBPC3, SCIN, ITGB3, ADCY1, GSK3B, PARVA, ITGB2, AKT2, LPAR2, CHRM4, MYH14, PARVG, CACNA2D1, PAK5, C8B, GNG12, PFN1, PTK2, ARPC5, MYLK3, ZYX, VAV1, PAK1, GSN, FGF9, CTNNB1, ATP2A2, PDGFC, COL4A2, PGF, CACNG2, BCL2, LAMA3, SLC8A1, MYL9, ARPC5L, CHRM3, ADRB1, PPP1CB, VEGFD, RDX, NCKAP1, CDC42, PIKFYVE, PDGFD, NRAS, ERBB2, FGFR2, FGF7, CRK, C8A, ADCY3, BAD, BIRC3, TNR, SSH2, FGF20, CACNA2D3, SHC4, NCKAP1L, PPP1CA, RAC1, PRKACA, COL1A1, DIAPH1, MYL3, VASP, PRKACG, PIK3CD, FGF2, TGFB3, VAV2, PDPK1, SGCA, CHRM2, KNG1, ARPC3, DIAPH2, ITGA1, HRAS, PRKAA1, ACTC1, APC, CAPN2, CXCL12, LAMC3, HGF, PIK3R3, CYFIP2, TNN, CCND3, RRAS, IQGAP2, CCND2, MYH10, PDGFRB, VWF, SPP1, ROCK1, AKT3, ITGA11, RELN, FGF19, TIAM1, PPP1R12A, PAK3, TLN1, LPAR4, CACNB2, FLNC, FGF16, CACNG8, PIP5K1B, DMD, CACNA1D, CACNG5, ACTB, MYL12A, PIP5K1A, LAMC2, COL4A5, DIAPH3, GIT1, PPP1CC, BRAF, TPM1, CACNA1S, COL6A5, COL1A2, MAP2K2, DES, COL9A2, FYN, PAK6, ITGAV, ITGAX, LAMB3, SOS1, ARPC4, TNF, ITGA10, FGFR1, ADCY6, MYL2, CACNG4, APC2, TNXB, FGD1, EDN1, CXCR4, PIP5K1C, ITGA9, ITGB5, FGF23, IGF1R, DOCK1, CHRM5, WASL, LAMB1, CACNG6, MAPK3, MYL12B, C8G, VEGFB, SGCB, RYR2, FGF8, MYLK2, CRKL, TNNI3, JUN, COL4A1, PIP4K2B, CACNB3, ADCY5, LIMK1, ACTN1, MYL11, ITGA8, CACNG1, RAC2, FGF4, ARPC2, C5, MYH9, ARHGEF4, GRB2, TMSB4X, PIK3CA, ARHGEF1, MSN, FLT4, PRKAA2, PAK2, CACNA2D2, PRKCA, RAPGEF1, SGCD, PXN, TGFB1, ITGAE, LIMK2, FGF10, PFN4, MAPK8, ACTR3C, COL6A3, FLT1, ACE, PAK4, SLC8A3, SPATA13, CAV3, IQGAP3, ARHGAP35, ITGA2, PRKAG1, MYLK, MAPK1, LAMA4, FN1, LAMB4, RAP1A, FLNA, SHC3, PTEN, ITGAL, AKT1, CACNB1, COL6A1, ITGA2B, TNNT2, PLN, WASF2, IGF1, PRKAG2, PIP4K2A, ATP2A1, TNC, TLN2, LAMB2, COL4A3, MYL5, COL6A2, ITGB7, C9, CYFIP1, MYLK4, BIRC2, SLC8A2, RGCC, ITGB1, PRKAG3, PRKAB1, PIK3R2, ELK1, PRKCB, FGF5, MYH7, VCL, SLC9A1, FGFR3, SSH3, BDKRB2, IBSP, MRAS, LAMA2, TPM3, LAMA1, LOC102723407, MAP2K1, TGFB2, ARHGAP5, RAC3, INS, CFL2, PRKAB2, CHRM1, ACTG1, SHC2, FGFR4, TTN, MOS, PFN2, VEGFA, PFN3, CAV1, PRKCG, ITGB4, EGFR, COL4A4, TNNC1, LAMA5, ITGA7
Column: ppat.1012555.s015.xlsx-Extracellular_matrix_interactio-Total

Genes (192): SHC2, GSK3B, ADCY5, ADCY6, ADCY9, GNB4, RAP1B, GNGT1, VAV3, PLCB1, NFKBIB, GRK4, CCR1, CRK, GRK2, CCL15, GNB5, PRKCD, STAT1, PIK3CD, SHC1, ADCY7, GNAI1, PRKCZ, CX3CL1, PIK3R3, IKBKG, PF4, CCL1, CRKL, CCL27, GNG12, CCL16, RASGRP2, CXCL12, CCL4L1, GNG7, ARRB1, PIK3R1, CXCR5, CCL18, CXCR4, CCL4, CCL19, XCL2, GNG10, CX3CR1, CCL7, PIK3R6, NFKB1, BRAF, CDC42, PREX1, CXCL10, SHC3, PTK2, CXCL1, SRC, CCL4L2, GNAQ, CHUK, AKT3, CXCL8, CCL3L3, SOS1, STAT3, STAT5B, PLCB4, CCL26, AKT2, FGR, CCR4, NCF1, HCK, VAV1, SHC4, CCL25, GNB3, PAK1, NFKBIA, CCR7, CXCL5, PRKACA, PIK3R5, CCL22, CCR6, CXCL14, FOXO3, RAC3, RAP1A, LYN, CXCL9, HRAS, CXCL11, ADCY1, CCL3L1, CXCR3, PLCG1, RHOA, PLCB3, GNG13, CCL8, KRAS, BCAR1, RELA, GNAI2, PIK3CG, PRKACG, WAS, AKT1, XCR1, GNB2, BAD, CCL14, GNG5, GRK5, CXCL6, CXCR2, PLCG2, PPBP, RAC2, PIK3CA, ADCY4, GRK3, CCL13, PXN, STAT2, ELMO1, DOCK2, CCL2, CCR2, CCL20, GNAI3, NRAS, MAPK1, XCL1, GNG3, CXCL2, CXCL16, ROCK2, CCL21, PRKACB, PLCB2, PF4V1, ADCY2, CXCR1, CCL28, CCL23, PARD3, GNGT2, PRKCB, CCL11, GRB2, RAC1, MAP2K1, JAK3, GNG2, CCL24, CCR9, IKBKB, MAPK3, SOS2, VAV2, GNG4, CCR3, CCL17, PIK3CB, CCR5, CCL5, CXCL3, ROCK1, CXCL13, ADCY8, PIK3R2, ADCY3, ARRB2, TIAM1, CCR8, JAK2, GRK1, GRK6, GRK7, CCR10, GNG8, PTK2B, RAF1, ITK, GNG11, CCL3, GSK3A, GNB1, CXCR6
Column: ppat.1012555.s015.xlsx-Viral_regulation_of_cytokines_n-Chemokine_signaling_pathway

Paper: PMC11426526 (part 6 of 9)
